Source: Rummagene, which extracts columns of genes from supplementary tables. Genes are given as human symbols even where the study used another organism, and not in the table's order.

Genes (5): P2RX2 P2RX3 P2RX1 P2RX6 P2RX4
Column: br-10-04-0225.nxml--Unnamed_0
Caption: 20.4±5.7% (P<0.05), 10.4±4.1 and 11.9±2.9% (P<0.05) between the sham and CCI groups (Fig. 3; **Table I**)  Table I. The percentage (%) of Fluorogold-labeled L4+5 dorsal root ganglion neurons with P2X 1, 2, 3, 4, 6-immunoreactive positive staining between sham (n=6) and CCI (n=7) groupsReceptorP2X1ShamCCIP2X2P2X3P2X4P2X6

Paper: PMC6439428
